Paper: PMC5748209 (part 2 of 2)
Source: Rummagene, which extracts columns of genes from supplementary tables. Genes are given as human symbols even where the study used another organism, and not in the table's order.

Column: pnas.1714877115.sd01.xlsx-B_Within-subtype-gene
Caption: dataset (Bonferroni-corrected P < 0.05, Welch’s t test; Fig. 1A and Fig. S1A and **Dataset S1A**)
Genes (1010): CYB5D1, LTF, FAAH, FAM219A, RBM34, EXO1, PGPEP1, TTC8, NOP56, RPS27L, BMPR1B, SPRYD3, PSMD7, DONSON, CENPN, LRP8, MRPL49, ZNF471, ABCF3, GDPD3, ZBTB7B, CDC6, C1orf53, YY1AP1, DUSP10, RHOBTB2, NFIB, COMMD7, SUDS3, MRPS28, PPP1R10, CEP55, BAHCC1, YEATS2, NSDHL, TTYH1, MELK, PHACTR1, KCNMB3, PSPH, PLCD4, CTBS, BTG2, JTB, GK, TMEM132A, DCLRE1B, VAMP2, PON2, CYCS, LTBR, SACK1D, CCNJL, RPRD2, PTPRU, RARRES1, FLNB, TNK1, DNAJB5, ADRM1, DTL, BEND7, SEH1L, ARNT, ZNF391, MRAS, PITX1, ZNF425, SELENBP1, TRIM66, ANG, BCAP31, VASH2, CAMK1, RASSF5, SLC4A4, KLC2, ZNF385D, ANKRA2, MCM2, TTLL7, ZNF491, THSD4, CD24, SOCS5, IFT172, YRDC, CAPS, TGFB2, KIF11, ZBTB4, CTTN, COQ9, KIF23, MTARC2, PSMD8, ENTPD4, DISP1, GOLPH3L, MKI67, PPM1D, ACAP3, PCSK4, SEPHS2, MRPL12, EFHD1, CD99L2, KIF20A, RAB31, IKZF3, LRRC59, CPNE7, GNG7, GLRX, LAMB2, PSTPIP2, FANCA, ZFAND1, PARP3, HSP90AA1, MAPK8IP2, MGST2, IRS2, VDAC1, LCLAT1, AKAP19, PADI2, ENPP4, TATDN2, AMFR, INTS15, RNF157, TRMT9B, PCDHA4, CCDC160, TENM2, KDM4B, ACOT7, ZNF658, NETO2, RAD54L, CHST10, KDM1A, SLC4A8, ATP6V0D1, SINHCAF, PPAT, NTN4, TTC14, IMPA1, LOXL1, PRKG1, TFRC, SDAD1, MTSS2, AZGP1, HSP90AB1, MOSPD2, POLR2C, SOX9, ANKAR, SEC16B, ZNF92, ARHGEF10, NDC80, NCOR1, COL9A2, FBXW4, ENHO, RPS6KB1, XPC, UQCC6, PRODH, TFAP2B, ZPR1, TRIM27, P2RY6, MND1, CENPE, BLM, HMGB3, GATA3, LAPTM4B, SDC3, CCL18, AADAT, NRIP3, ARHGAP11A, CKAP2L, RTL8B, HTRA1, ERI1, C8orf76, PGR, TEP1, BIRC5, THUMPD1, ENY2, APRT, LAMA1, IZUMO4, HOXC13, ETV6, MLLT3, SMAD5, GRAMD2A, SPART, BUB1B, ASAH1, SCPEP1, PTTG1, BICDL1, UTP18, ECE2, ELL2, ZBED3, POLD3, TIGD6, KLHDC7A, ITFG2, ZNF214, PDCL3, ATXN7L1, SERTAD3, ATP10D, SAMD11, EAF2, SPTLC3, CCNI, FAM20B, INTS9, SEMA3B, SKAP1, ELK4, NOLC1, MAP1LC3B2, SHC2, MS4A2, PPP1R1B, ASF1B, VAMP4, HLA-DRB1, CYB5D2, TXNRD1, VANGL2, PABIR2, E2F2, FKBP5, WDR82, LYAR, SACK1A, USP32, P2RX4, FUCA1, NUDT6, GPAT4, SLC2A6, MARK1, RFC4, FPGS, HOXC10, ATP1B1, KIFC1, RNF217, SUV39H2, SLC25A13, CISD1, COL4A5, RAMP1, WWC3, APH1B, MRPL15, TCF7L2, POC1A, DUSP4, ELOVL2, EIF4A3, EIF1AD, MAPK8IP1, ENSA, TMEM186, CDC45, VWA2, SOWAHA, TPX2, TGS1, ESRRG, HAGH, SSH2, RELL2, ITPRID2, SULT1A3, KAT2B, AQP9, RB1, BBS4, C1orf115, CBL, MAL2, TAB2, B3GALNT1, FAM161B, FSD1L, NLRP3, MAST4, CA2, TERF2IP, CFAP69, ADK, ZNF395, RBM24, PIGC, CLMN, F7, CFAP251, DRC3, TPSAB1, PUF60, FREM1, BUB1, EAPP, PPP1R12B, ZBTB5, POLK, PGK1, GPS1, ECH1, PCLAF, HMMR, PLBD1, IFT38, YAP1, DNAJC27, SLC15A2, ITPRIPL2, ZFP37, MATCAP2, THNSL2, NFX1, FANCI, EDA2R, VPS25, CEP126, MRPS23, DCST2, CYC1, ICA1L, NEIL3, NBR1, CCNA2, AP1AR, LMNB1, MSI1, CBX2, CLPTM1, TBP, FDPS, KITLG, CHFR, GATA6, GNL3, STIP1, DIRAS3, CMTM7, PPP1R3B, TENT5B, TROAP, CFB, MED31, EIF2S2, GPRIN2, KANK2, ENTREP3, RANBP6, ALG3, HPGDS, RNF38, BRD1, EPCAM, BOK, FMOD, PLK1, MMP13, PTPN2, RUSC1, PLCB4, DDO, UBE2Q1, BRF2, MACROH2A2, SEMA6A, DCAF8, GNB1L, MCC, MINDY1, GSTCD, COMMD5, HOXC11, ASIC1, HMBOX1, UBE2V2, MLX, MAP3K1, LRRC8A, NFIX, WBP1L, HSPA1B, PLB1, DUSP8, NCAPD2, SYTL3, LIN54, TMEM192, COPA, NCAM1, C17orf107, PLPP5, UBE2T, SEC11C, RASL12, AMOTL2, SMIM20, PPP3CC, SPATA6L, LAMC2, GATAD1, CWC22, JDP2, CREB1, OGA, EPHX2, RTL8A, SUPT4H1, DNAJA2, RCOR3, PRDX1, SLC45A3, CDC25B, DDB2, SDCCAG8, BYSL, SPCS3, GTSE1, IQGAP3, ARID5B, E2F8, DNM3, PABPC3, DDHD2, COX20, CDK1, GRPEL1, TIMCC, RRM2, LEPR, KICS2, PTPRG, RCC1, AURKA, F3, RAB20, ZNF169, PSMB6, CCT6A, GOLM1, MAD2L1, TNFRSF10B, ABTB2, ZNF532, APOM, CREBL2, PHLDA3, CP, XPR1, IMPA2, RACGAP1, DEPDC1, OSR2, UBE2S, CDH1, KIAA1191, TTK, LRG1, CYBRD1, KIF4A, TOR1AIP1, PLD2, TNFRSF10C, WDR17, TNS2, RAI2, RLN2, BDH1, EFCC1, TCF19, GPCPD1, SORBS2, ZC3H11A, PRKAR1A, HDIP1, GALNT10, PDE9A, TLR6, KLRG2, CENPF, FAM185A, FHIP1B, SRPX2, CDC25C, DTWD2, SFRP4, CMKLR2, PABPC4L, CXCL16, PSMC4, CRAT, CCT5, CCNT1, TMC5, GINS2, WNK4, CGNL1, RAD51, PDLIM2, BRD10, PPM1E, LYRM7, CKMT1B, IL4I1, H2AJ, HAX1, RGPD6, KIF14, SYNM, GNG4, KCNK13, PRR11, USP28, PHOSPHO2, RUNDC1, ZMYND10, KAZALD1, SKA3, HES6, TMEM208, NAP1L2, OPN3, GFOD1, XRCC3, PPP2R5A, VEZF1, INAVA, SRCAP, ZNF519, ORC6, SLC52A2, DCP1A, TASOR, SGO1, KLHL9, TM2D2, APC, GSAP, CDCA4, CDCA3, ZNF423, PDZRN3, FPGT, CD226, FDXACB1, INPP1, INTS10, CDCA8, UBE2C, TPSB2, SMAD4, ZNF396, MAPK3, PAICS, MYBL2, PCBD2, CCNG1, ALDH1A1, G6PD, ELP2, SLC35D2, KCTD11, TST, AMZ2, TLR9, PSD3, AEBP2, EPN2, E2F5, METTL18, RFX3, PIGV, PDF, MS4A7, EPS15L1, SLC25A12, ARF1, CHEK2, MAP9, PXDNL, TMEM45B, ETV1, RUMY2, NPAS2, FBXL5, BACE2, CYB561, CDCA5, SELENOS, TTC23, COP1, KIF2C, GLRB, MED27, NUCB2, FSIP1, KCNQ5, ZNRF1, PI4KB, ESPL1, PPIAL4G, SCO1, ATP1A2, WNT11, PTGES3, ZNF18, POGZ, NKAIN1, CYP21A2, ARHGAP10, IPMK, TMEM101, RERG, LTN1, STAT6, CHRNB2, WASHC2C, WNT5A, DGKE, REEP6, IRF2BP2, WDR62, LRRC28, MR1, ANTXR1, EFEMP1, IGSF21, ZBTB10, PTDSS1, MDM2, ELP5, NFIL3, OSGEPL1, SHROOM1, NOL7, VIPR2, NFU1, MCCC1, TMEM107, B4GALT3, EPHB1, C8orf33, EEF1A2, MCPH1, TRIP13, CBX7, PON3, SNX29, PTPN1, PTPRN2, ZNF311, PYCR3, PVRIG, BSDC1, SCYL3, MAP2K1, SPNS1, RNF180, MEF2D, ADIPOR2, AQP3, CIAPIN1, GALNT2, HHAT, MAGI2, PTGER3, SLC39A6, DHRS2, TRPV6, HSPH1, CHMP1A, SNRK, CAPN2, SPAG5, DLGAP5, EHF, CAP2, WLS, SNX24, HDHD2, CCNB1, ACOT9, OIP5, NAT1, NUSAP1, GMPS, TIMM8A, CCNE2, NKIRAS2, PDK1, CASD1, DOK1, TUBA1C, MS4A14, TUBB, ADGRV1, ERC1, EFTUD2, PABPC1, MTARC1, ENPP5, TAT, SOS1, RRAS2, CDKN3, UBE2F, PRC1, DNAI7, CST3, RO60, PDSS1, COX6C, BANF1, NOP14, HOXB3, APEX2, NCAPG, ABCA8, KATNB1, PDCD4, EXOSC4, SPTBN2, CDCA7, PRMT2IP, SEPTIN8, HHEX, VMP1, TSPAN15, ZCWPW2, BSCL2, RAN, EPHB3, INSYN2A, MALSU1, VPS35L, CENPA, TKFC, RORC, PPFIBP2, ZNF774, TLK2, LPAR6, TNFSF13, NFKB1, EXOC6B, ENOPH1, ENOSF1, HSPD1, MSRA, FOXK2, PDHX, SEPSECS, ACTN1, FAHD2B, PNP, TMEM68, FGD5, DDIAS, CPLANE1, CHIC2, ELL3, HPN, DELE1, NDUFB9, NOSTRIN, RAB39B, MIDN, C1orf56, CHCHD4, NOD1, AKAP9, PTPN9, FOXM1, HDHD5, NDUFS8, IFNAR2, KPNA2, DKC1, NECAP1, CDKN1A, TDG, PCM1, NRAS, PMEPA1, KRT6B, NOL3, BNIP3L, HGF, SLC1A2, SYBU, EXOSC6, L3MBTL4, STARD3, RADIL, FAM177A1, HGH1, ZBTB18, TBC1D9, CAPN8, KIAA0753, GDI1, AASS, PDGFC, MCL1, RIT1, UBA2, ATP5PB, BBOF1, CDC20, ACOX2, ZSWIM5, RIC1, ELOVL1, METAP1, TFAP2C, LTAP1, CHRD, DENND4C, FGD3, MAP2K4, CCT2, PLAT, SLC27A4, ZG16B, ABAT, COG2, CHTOP, DNAJC22, YIF1B, VPS4A, SIK3, ZNF280D, ARSK, CEACAM6, NCAPH, DUS2, CACNB2, CISD2, NKX3-1, E2F1, NOA1, SLC25A37, HJURP, TAX1BP3, TPRG1, PHF2, ODR4, IFT46, EFNA4, CHCHD5, MTHFD1, RTN4RL1, TET2, BCKDK, SKA1, CLTC, APOLD1, FRA10AC1, BTRC, SLC35B1, NFIA, IGBP1, KIF15, GSS, MCM10, PGAP6, EMC8, GABARAPL2, ZNF540, MTR, TUSC3, RTN2, CDCA7L, SP3, ADCY9, AJUBA, PYCARD, PFN2, MGAT4A, GINS1, ZWINT, KLF4, NIPSNAP1, KLK4, ITFG1, CEBPG, PSMD2, PPIA, MSL3, PTGER4, SWT1, HOXB2, MIA3, C1orf210, FGF13, TMEM102, ENTPD5, ELP3, PIH1D2, OTUB1, STC2, N4BP2L1, ALOX5, UHRF1, PREX2, TBC1D2, NLRP2, PPL, CTNND2, FXR2, XPOT, FREM2, LRRC32, RAPGEF4, FZD6, FKBP4, CDC25A, UBE2E3, GPC3, NHERF1, DNASE1, CPPED1, TMEM63A, JADE2, CHMP4C, ATRNL1, MRPL58, STK40, GON4L, UFC1, DEGS1, CREG1, GPX8, PPIC, CCNF, CYFIP2, ASPNAT, PPIAL4C, RBPMS, HCCS, QSOX1, MRPL13, TOR3A, SRSF5, ASTE1, GALNT7, NAV3, TNFAIP8, ENO1, MOB3C, PTGFRN, SMS, MICAL3, MID1, LRRN1, DCK, MEGF10, CHI3L2, RIPPLY3, LONRF2, NUCKS1, TMCC3, H2AZ1, NFKBIZ, EIF3E, EIF4G1, USP38, PRICKLE2, CCNB2, GTPBP4, ALDOA, TMEM97, ARV1, NDUFB10, TIGD3, KIF13B, FAM174A, G6PC3, GRAP2, HEATR6, TPBG, SPEF1, CDRT4, ALDH9A1, PPP2R2A

Column: pnas.1714877115.sd01.xlsx-B_Within-subtype-alteredGene; pnas.1714877115.sd01.xlsx-E_Prolif_norm_within-subtype-alteredGene
Caption: dataset (Bonferroni-corrected P < 0.05, Welch’s t test; Fig. 1A and Fig. S1A and **Dataset S1A**)
Genes (29): CTCF, TLR4, PIK3CA, ERBB2, MYC, CDH1, TP53, SF3B1, RYR2, NCOR1, AKT1, TBX3, MED23, BRCA1, CDKN2A, KMT2C, PTEN, MAP3K1, CBFB, MYB, USH2A, ATM, RB1, MAP2K4, GATA3, PIK3R1, RUNX1, TBL1XR1, PTPRD

Column: pnas.1714877115.sd01.xlsx-C_Subtype-centered-gene
Caption: dataset (Bonferroni-corrected P < 0.05, Welch’s t test; Fig. 1A and Fig. S1A and **Dataset S1A**)
Genes (1282): ZBTB14, SEPTIN6, SLC15A2, AK5, DRAM1, KNTC1, MAL2, ENOPH1, INTS9, BCAR1, INAVA, YWHAQ, DDX19A, CDC73, RIBC2, ZBTB5, EFHC2, TGFBRAP1, INSYN2A, CCNG1, SELENOS, PAK1, ING4, BOK, HELLS, SLC38A2, PGD, COMMD7, GID4, MTRF1, RIT1, SGSM2, NHSL1, GRPR, WDR62, LARP1B, GDPD3, EDA2R, CFB, PPIC, EPB41, CDC6, MAFB, ASCL2, RCC1, TCEA1, PLK2, IGBP1, SUPV3L1, STARD13, DNAJC6, CCDC87, PTK2B, INPP1, ARMC1, HOXC11, RGS22, BPNT2, PRDX1, HES6, MRPL49, UNC13A, PTGES3, CAMK1, TRIM37, FXR2, IL1R1, PVR, DLX3, TRAPPC12, RRN3, EIF3E, CDKN1A, TKT, PLBD1, RBM5, CIRBP, CDCA8, TNFRSF19, ZFP37, ZFYVE21, E2F8, DTL, PAK1IP1, PRPS1, NSD3, LOXL1, RUVBL1, ZNF619, TCF19, DHRS2, PLPP5, HSPA1B, KRT7, NOP16, FHIP1B, SNRPB2, MROH8, XPOT, KIF4A, TTC39B, WBP1L, HEMK2, MOSMO, SSTR2, NECAP1, FHIT, THYN1, FCGBP, UHRF1, FAM185A, BCKDHB, SHCBP1, ZSCAN32, MACROH2A2, TNIP1, ESRRG, KLHDC7A, NAP1L2, ICA1L, RNF38, DNASE1, SCPEP1, MPDZ, MKX, POLR2D, SIX5, MAP2K4, PABIR3, C12orf60, NUAK2, NEK9, PSMD12, RAD17, HENMT1, POGK, VPS36, POGZ, LRIG3, TAX1BP3, FAM221A, CHCHD4, EAPP, KPTN, SACK1D, BTG2, LRP6, DVL2, MCMDC2, HSP90AB1, HM13, GTF2IRD2B, QSOX2, C17orf107, MSH6, IDH3A, MAST4, PPL, PYCARD, VDAC1, PPP1R12B, HSP90AA1, LIN54, ASTE1, GOLM1, NME7, PAICS, AHSA1, PLK1, ZNF655, B3GALT5, PRKCD, KLHL20, TNFRSF10C, ARL3, KICS2, RNFT1, PSMA7, TRAP1, ZDHHC7, STX4, P3H1, ELL3, PDSS1, DNAJC22, MICALL2, RTL8B, EFNA3, ECPAS, PA2G4, PFN2, NDEL1, AGFG2, FAM114A2, TOR3A, CDC45, SLC16A3, ENPP3, CISD2, RPRD2, GALNT10, CCDC86, TNFAIP6, TBC1D2, WWP1, CCNI, ARHGDIA, TNFRSF14, ME3, ABR, CCDC25, UBE2V2, PHGDH, IFT38, NFX1, ARID5A, RCOR3, MED13, MAMDC4, CRACDL, CCSAP, ATP6V0C, RLN2, ATF4, GTF2E1, F7, SLC25A10, GJD3, PDCL3, RHOBTB2, NAALADL2, NARF, EMC6, DSC2, CHD1, TMSB10, PSMD11, PAIP2, PGR, ERCC4, TERF2IP, CDK2, TFRC, IGIP, MFAP3L, PARP3, KLHL9, AASS, CENPA, ORAI2, SGO1, LMO4, UQCC6, NT5M, DTNA, TOP2A, TLR9, PRC1, ACADVL, NFKBIZ, PREX2, PBX1, ASB16, CD99L2, MAP3K1, PDZD2, PDRG1, TUSC1, MSANTD2, CDKN3, NCOA3, KATNAL2, SEC24B, GTF2IRD2, CCDC126, LYRM7, KCNE4, TMEM192, HDGFL3, QSOX1, PON2, UCHL1, MEF2D, FAM20B, PKN3, KIF13B, PPIAL4G, ELL2, PSMD2, PSMB5, RBM24, NOPCHAP1, GGT6, TMEM52, TUBB3, GMNN, PGAM5, ADAMTS14, ENTPD4, TMEM243, FKBP4, C9orf152, LRP8, PDF, PRIM1, L3MBTL4, PSMD7, ATRNL1, TTYH3, CADM4, OTUB2, COQ9, AMOTL2, NOSTRIN, MND1, NUSAP1, DCTN4, GRAMD2A, SLC35D2, SLC1A2, DNMT3B, TNS2, PGGT1B, DOK1, RFXANK, GPHN, AGTR1, PCM1, PLAT, KLRG2, NFU1, FBXO38, WBP2, DNMT1, PKMYT1, WNK4, BBS5, HMBOX1, ZNF287, PRICKLE3, TNK1, TTC8, PSD4, TBC1D9, CCDC28A, MRPL27, ABCE1, C4A, CEACAM6, PTK7, NUFIP2, FGD5, BIRC5, B4GALT5, SEC14L2, CCNB1, KCTD11, CREG1, CDRT4, ASIC1, FUCA1, PBXIP1, VWA2, UGCG, BNIP3L, SEC16B, TST, FBN2, NIPSNAP3B, SURF4, ECT2, SRRM5, TENT2, IQGAP3, ARHGEF16, MAD2L1, VPS35L, TTC21B, PPM1D, KRT222, CKAP2L, ERC1, TRAM1L1, RBM34, CSNK1G3, VIPR2, TCEAL3, YRDC, MGST1, CERT1, TIMM8A, KCTD5, DIS3L, PTGER3, ANLN, MAGED1, USP33, BTRC, SETD1B, DIO1, GPC4, CTNND2, CHD4, BEND5, PRAG1, MRPS6, MRPS28, BBOF1, ARNT2, METTL18, ZNF491, CCNA2, SWT1, EHF, KLHL5, TARS2, CX3CR1, PGBD2, PSAT1, MDM2, PPP1R10, MICAL3, AP1AR, TMEM161B, MOB3C, FOXK2, PPP1R14B, LASP1, PTPN1, PHF1, EFCAB6, SMYD3, TMEM102, SRD5A1, GSAP, MLLT3, ELOVL2, R3HCC1, KATNB1, B4GALT3, LTN1, RPS27L, CCT2, MVD, SIRAL2, CHIC2, IVD, IRS2, SPEF1, TCF7L2, SPON2, SCN1B, SKA1, NDC80, ZSWIM7, FANCE, UBE2Q1, GATAD2B, SLC3A2, USE1, DCAF7, C1QTNF3, CPEB2, ACAP3, MRPS30, APH1B, MINPP1, BBS4, PDE9A, BUB1, METTL16, GGTLC2, IDH2, VWA7, DNAL1, TXNDC15, CARHSP1, TEAD2, TMEM80, USP32, PLPP2, CKS2, UBA7, IMPA2, SLC25A38, AKR7A3, FAM161A, EME1, TFAP2B, SEPHS2, NUBP1, PMPCB, SDAD1, GINS2, TENT5B, DMTN, CALCOCO1, RADIL, MFSD8, WDR4, DLGAP5, NUP93, BRF2, KIF21A, SLC25A12, MBOAT2, SNX27, NBR1, ITPRID2, WDSUB1, SNRPD1, C17orf67, ARL6IP1, CHD7, SRSF5, RAB5IF, GTSE1, SMCO4, ZBED1, SPATA17, KIFC1, B3GALNT1, BAG4, FIRRM, GALNT7, SLC24A3, NOL11, MTR, STIP1, SLC4A4, CHCHD7, POLR2C, PPAT, MRPL12, ATP6AP2, TPRG1, CRY2, WDHD1, ARMCX5, LIAT1, CCNB2, SETBP1, LMNB1, NCR3LG1, ZNF92, SYTL3, PCNA, GLUD1, BIN3, FUOM, CAMTA2, NRIP1, C1orf53, ALDH6A1, TMEM68, GPCPD1, ZNF219, GRAMD1A, ZSWIM5, PPWD1, DUSP8, ERMAP, EIF1AD, MAPK8IP1, TRIM35, ATXN2, DUSP10, FHIP2B, BICDL1, DISP1, ZFP36L1, PRELID2, AVEN, HSPA9, PPFIA1, BLM, KIF23, PI4KB, GNPDA1, CLTC, LDLRAP1, GNPDA2, NTN4, SH2D4A, H2AJ, S100P, MFSD6L, MELK, EZH1, LDAF1, CHEK2, RAB2A, NRIP3, NUDT12, COL9A2, PLEKHA4, ANO8, NIP7, ZBTB4, MKI67, TXNRD1, EFNA4, FAM174A, PCDHA3, BYSL, IPO4, HHAT, NDRG4, SMU1, PPP3CC, GINS1, TK2, NCBP2, SLC36A1, HGF, TOP6BL, HMGCS1, POU6F1, TTLL7, PABPC3, SACK1A, GLYR1, KIAA0753, GPRIN2, WDR17, DIRAS3, MPV17L, PRPSAP1, UBE2E3, TMEM150C, PHACTR1, BCAP31, CSE1L, ALDOA, METAP1, PCDH19, FAM131A, UNC5B, ZCWPW2, EDC4, NUP133, AARS1, MAP1LC3A, MCM4, TNPO1, BARD1, NFIL3, ANKRD29, OSGEP, MTARC2, ANKMY2, SERPINB6, MTFR1, MRPL9, THUMPD1, NUCKS1, MCM2, GATA3, CYB5D1, SMS, ABTB2, SLC29A1, MMD, CIT, CTC1, RFX1, FDXACB1, SHISA9, SLC25A37, MRTFB, DELE1, LAD1, PITX1, RB1CC1, DCP1A, DNM3, PNP, EIF4A3, NFIB, CAP2, SELENON, NUDT18, RBM38, MCPH1, PSMD14, CYBRD1, PEG3, EFCAB11, TBC1D22B, IPO11, DLG4, MTSS2, ABLIM3, SMPD1, ICA1, GABARAPL2, SPAG4, SRFBP1, MYO10, NSDHL, HGD, SHC2, KPNA2, RARRES2, MYBL2, TMEM132A, XPA, CIAO2B, ST6GALNAC6, SRM, ZNF395, TOR1AIP2, PGPEP1, PRX, SLC44A5, HOXC13, EFTUD2, CGNL1, PRKAR1A, CDC25A, ZNHIT6, TRIM46, TMEM86A, WNT3, MAB21L4, LGALS9C, EXO1, ARSK, ADAMTS15, ZNF385D, CACNA2D4, SCYL3, PRKDC, BMP7, ENO1, RAB39B, DNAH6, YTHDF3, SF3B3, RIOX2, SPART, TIAM1, CMKLR2, DEPDC1B, LRMDA, TC2N, TNFSF12, ZNF639, AMZ1, ADGRB2, FKTN, PIR, ACOT9, SMARCD2, CKAP5, C1orf174, SOCS6, CIAPIN1, ASAP1, BRIX1, MAP9, ADRM1, PIGW, SCD, CEP120, CPLANE1, DTX3, NKX3-1, HSPE1, EPHX2, RIPK4, DUSP15, PCSK6, YY1AP1, SYBU, SPTBN4, XTBD1, TMEM123, CAMLG, SPATA6L, CDH3, CCAR2, RRM2, APPBP2, RELL2, MCCC2, ZBED3, SLC38A1, CIMAP1B, NEK2, POLK, ENTPD5, ZFAND4, TOR1AIP1, RARRES1, TXNL4B, ALOX5, CYB561, HOXC10, ITPRIPL2, ZNF423, RPS6KB1, MS4A7, S100A14, NMNAT3, GDF9, CD24, PHAF1, ARID5B, APRT, SLC27A1, SLC16A6, SRCAP, DUSP4, ZNF862, ASB7, MICAL1, TNFSF13, TMEM101, DEFB1, C1orf115, ATP8B2, DDX46, RNF2, TRMT11, BUB1B, KRT8, USP38, MED7, CHIC1, WNT5A, DNAJA3, CHMP1A, TCEAL1, AURKA, NHERF1, RAP1GDS1, CASP9, ANGEL2, ATP6V0B, HEBP1, NT5DC2, IRF2BP2, KRT86, METTL2A, GSPT1, CEP68, PLCH1, NKRF, MTSS1, FTH1, VILL, HTATIP2, LSM1, PTTG1, MTHFD2, JOSD1, N4BP2L1, PDHX, ACP6, E2F1, ELP2, EXOSC6, TRPV6, CCT6A, SLC10A3, SRRM2, PSD3, CNTFR, KAZALD1, ZC3H11A, MFAP3, PSEN1, DNAJC1, CTHRC1, TAF4, CDC42EP3, SYT9, HMMR, MBLAC2, LRRC8E, PABIR2, ARHGAP11A, RNF14, PIK3R1, GPC3, CNIH3, YBX3, LTF, HJURP, SEH1L, ZNF425, YBX1, SMG1, PDCD4, CREBBP, ATP6V1H, COL4A5, FBXL17, ZNF18, NFIA, TRMT9B, RPS6KA6, NOLC1, TLK2, PPM1M, HAX1, ABCD1, TRERF1, CENPW, RANBP6, ZNF829, DNAJB5, SMAGP, GSS, GALNT5, IGSF21, ZBTB10, KCNK13, NUDT6, SLC39A6, NSL1, LRRC37A, TRIB3, HOOK2, CSPP1, ESRP2, IZUMO4, JTB, BSDC1, FDPS, TIMP4, RTN1, ACBD4, C11orf58, MAPK6, GHDC, EFS, RBBP5, ANKRA2, DKC1, CYP21A2, RBM18, KITLG, ARB2A, GPS1, HOXC8, FAM167A, TPBG, USP36, JDP2, PORCN, DGKE, WDR43, FZD6, PRKAA2, NDUFB10, POLQ, RRP36, DNAJC12, TSPAN15, JKAMP, SNF8, KCNMB3, CFAP44, TMED4, ARF1, CDCA5, HSD17B1, NPAS2, LIMCH1, CDC25C, PCYOX1L, P4HB, HMGCR, RAB20, F12, FAM177A1, BACE2, SNRPA1, FAM111B, IL4I1, GLRB, APOM, IQSEC2, PGK1, GALNS, ENPP5, CD276, CYB5D2, PGRMC1, MSH2, CCNDBP1, DUS2, CDT1, CEP350, SINHCAF, RUNDC1, USP13, ARSG, ZC3H6, NUTF2, NCAPG, PNPLA2, ADIPOR2, FANK1, PIP4P2, CDC37L1, SPRYD3, ATP6V0D1, ZFYVE1, CENPE, CA2, NME1, EIF4E3, FBXL8, RCL1, CFAP69, TGS1, MS4A14, EIF4E, AJUBA, RHPN2, EBPL, ABAT, NDFIP1, CLCA2, FTL, IAH1, HACD4, ASAH1, FSIP1, SPTBN2, ASH2L, GPX8, CEP126, NOP56, SORBS3, RORC, ELOVL6, XPO5, CDC7, PMEPA1, DDHD2, DNAJA4, NEIL3, PPP2R2C, KCNJ12, PRMT2IP, UCK2, MAGI2, SNRK, PHB1, PTPRN2, MCM10, ADSS2, ADTRP, CCNF, MYL6, RAD51, CDH24, CANX, SPATA33, ANKHD1-EIF4EBP3, NUF2, CHORDC1, MUC1, ITFG2, JADE2, TPX2, SPATA6, BLOC1S3, GALNT2, CISD1, NOVA1, SH3RF2, THEM4, SARAF, QNG1, FLII, WDR82, GNPNAT1, GNG4, HIC2, CEBPG, PPP1R26, COQ7, STARD3, CPPED1, AKAP5, ETV6, SOWAHA, NOP14, SRPX2, TMEM208, RILPL2, ELP5, RTN4RL1, ZBTB7B, RASSF6, TLCD1, PCBD2, METTL15, AURKB, AMFR, MID1, KIF18B, DOLK, RPUSD2, ZNF568, MPDU1, HSPD1, AHCY, PGAP6, NOL3, EMC8, YIF1B, SHROOM1, ZNF598, LEPROTL1, ZNF396, GK, VAMP2, FAM161B, CDCA7, S1PR3, KIF2C, AEBP1, RIC1, EIF3J, TRIP13, DEPDC1, PSMD6, SUSD6, ZKSCAN2, MRPL15, ARL8B, MSRA, ZNF827, TNFRSF10B, PPM1E, RFK, G6PC3, SCARB2, SIK3, TRIM4, RDH14, FOXO3, CITED4, RAN, ACOT7, AIMP1, CDC20, RO60, UFC1, CCT5, BORCS7, SOX4, CACNB2, ESPL1, NAP1L5, ACBD5, ZNF169, MKNK1, XPC, LRG1, FCRLB, DLX4, MTMR4, FAM169A, HEXIM1, IMPA1, SERPINA1, PPP2R2A, RAB31, CORO1C, BEND3, SLC14A1, HDIP1, VPS4A, FBLIM1, KIF20A, MS4A2, MRPL13, GJA1, C1orf21, GALNT3, TAGLN2, CEP55, MED21, RNF217, PIP, ASH1L, ATP10D, FBXW4, NAGS, NAA20, PIH1D2, TROAP, GRPEL1, BROX, PLB1, ENPP4, NAT1, ZNF596, CIP2A, SPAG5, HSPA4L, LYPLA1, HS6ST3, CRAT, CD82, AIFM1, MTMR9, TUBA1C, CCNE2, CDH1, CCDC159, PDP1, TNRC6A, MAGEE1, RPL39L, EIF2S2, DHX40, PRR11, TMEM97, PCDHB8, ESD, PTBP3, FOXO3B, HAGH, MSH3, GIN1, H2AZ1, TRIM38, PPP1R3B, GLRX, CBX7, WASHC2A, POSTN, C4orf33, ZNF202, SCO1, TP53I13, GTPBP4, HMGB3, SORBS1, MARF1, NCAPH, CDK1, DDB2, ZNF540, DCTD, RUSC1, CDCA3, MR1, HSPH1, SLC4A8, DNAI7, GPRASP2, AS3MT, CASD1, ZFAND1, PDE8B, WASHC2C, ZBTB18, UBE2C, MYL5, TCEAL4, LEPR, CMTM7, PABPC1, FUS, SHMT2, ABITRAM, ZNF518B, NAA15, PTPN18, C1orf116, IPO9, SKA3, ADGRV1

Column: pnas.1714877115.sd01.xlsx-C_Subtype-centered-alteredGene
Caption: dataset (Bonferroni-corrected P < 0.05, Welch’s t test; Fig. 1A and Fig. S1A and **Dataset S1A**)
Genes (29): MAP3K1, MYB, CDKN1B, DGKG, RB1, MYC, MAP2K4, KRAS, OR2G3, TBL1XR1, CDH1, TPRX1, CBFB, BRIP1, GATA3, ATM, RUNX1, MED23, PIWIL1, CDKN2A, PIK3CA, BRCA1, CTCF, ERBB2, SF3B1, TP53, PTEN, ATN1, AKT1

Column: pnas.1714877115.sd01.xlsx-D_Proliferation_normalized-alteredGene
Caption: dataset (Bonferroni-corrected P < 0.05, Welch’s t test; Fig. 1A and Fig. S1A and **Dataset S1A**)
Genes (34): DGKG, TP53, PTEN, CDKN2A, NCOR1, PIK3CA, RUNX1, TBL1XR1, KRAS, RB1, BRIP1, CDH1, USH2A, MYC, AKT1, TBX3, MAP3K1, TPRX1, KCNB2, ERBB2, MAP2K4, PTPRD, SF3B1, FAM47C, OR2G3, MYB, KMT2C, CBFB, FOXA1, CTCF, BRCA1, CDKN1B, SRPRA, GATA3

Column: pnas.1714877115.sd01.xlsx-E_Prolif_norm_within-subtype-gene
Caption: dataset (Bonferroni-corrected P < 0.05, Welch’s t test; Fig. 1A and Fig. S1A and **Dataset S1A**)
Genes (592): PDCL3, NFU1, FPGS, TOR1AIP1, CTBS, BAHCC1, PPIE, ZNF658, GABARAPL2, EIF3L, RO60, MS4A7, FGF13, GPR4, MED27, DNASE1, IRF2BP2, KLF11, SLC4A4, CARHSP1, ATP6AP2, RGS5, L3MBTL4, CHMP1A, KIF13B, RAB20, CHFR, TNK1, NEIL3, ENTPD5, VSIG2, RCOR3, BRD1, RNF38, LUZP1, ZNF532, PCDHA4, PLB1, ETV6, FER, TAB2, SLC35B1, ZBTB18, SHROOM1, C1orf53, NUMB, MRPL13, HGH1, TNFRSF10C, PI4KB, GPX8, PPM1E, PPP2R2A, MACROH2A2, SLC15A2, TRPV6, SMIM20, TFRC, UAP1, AMFR, BRF2, DNM3, CHEK2, C21orf91, SCO1, ACVR1, GLRX, CYB561, RAB3A, AFF3, HSP90AB1, ZNF496, MIA3, MID1, RLN2, MAPK8IP2, BICDL1, EPCAM, ZNF518B, ATP1B1, CPNE7, SRGAP1, GPAT4, MCL1, TDG, TOR3A, TNFSF13, CA2, SUDS3, PRODH, LTN1, HOXB2, ZBTB10, KCNQ5, ALG11, DGKE, NDUFB10, DUSP10, GON4L, ADAMTS16, ENHO, METTL18, TMCC3, CHI3L2, SOCS5, RAB39B, CDRT4, SNX24, RPS27L, NLRP2, APC, GOLM1, JTB, DBNDD1, RUMY4, VMP1, RBM24, CTNND2, CREG1, DCAF12, PHACTR1, PDP1, RIPPLY3, KLHL9, MRPL9, VAT1, FAM177A1, ITFG2, AKR7A3, WDR17, PIP4P2, P4HTM, WNT11, CHIC2, POGK, ELL3, KIF20B, GK, CCT5, SCNN1A, SPAG5, ATL2, PCM1, RIC1, TRIM45, INTS15, MMP13, FGD5, PIGC, NSDHL, DDB2, UBE2E3, SOWAHA, NRIP3, NUCB2, LAMA1, PYCR3, VPS4A, PABPC1, TST, LAMC2, IGSF9, IKZF3, SYTL3, XPO6, PTPN1, DNAJB5, RPS6KB1, MAL2, USP38, TTC23, UFC1, ASAH1, KITLG, MTARC2, DOK6, USP11, PLA2G4C, NKAIN1, RIMS4, AKAP19, SOCS2, ZNF519, MAPK3, RASL12, CD226, TLR6, RRAS2, BCAP31, CCDC74B, RTKN2, NOL7, ADIPOR2, SYNM, HAGH, FIRRM, NKX3-1, LRRC28, CLTC, TNFRSF10B, SSH2, EAPP, TBX3, CENPL, CBL, FKBP4, LRRC59, PLIN1, TAX1BP3, H4C11, ENOPH1, TMEM192, NCOR2, PPP2R5A, CYB5D2, ITFG1, EIF3E, DNAJC22, BDH1, TBP, KCTD10, GDPD3, SERPINI1, CTTN, INTS10, TENM2, STC2, CPPED1, CDCA4, JDP2, RTL8B, SLC45A3, ABTB2, C1orf56, HEATR6, ITPRID2, KLHDC7A, TGFB2, CDKN1A, KLC2, ATP10D, SOX9, EN1, F11R, NOL3, TTYH1, AADAT, EPS15L1, ENAH, GNL3, TMEM123, CIAPIN1, WLS, GINS2, TMEM97, SULT1A3, GRPEL1, IMPA1, MRPL58, CCNJL, RNF157, ARID5B, SEH1L, FKBP5, NECAP1, SLC35D2, SACK1A, PPM1D, YY1AP1, GPS1, BEND7, RTN4RL1, PFN2, RFX3, DTWD2, ZFTA, HTATIP2, AP1G2, ZNF598, STARD3, HLA-DRB1, ATRNL1, NUCKS1, ASPNAT, NRG1, COL9A2, YWHAE, PHLDA3, COMMD5, HSPA1B, NFIL3, SINHCAF, TMEM186, GPRIN2, TMEM208, ERC1, PSD3, PCDHB5, ARHGAP10, SDAD1, FREM2, FAM185A, CAP2, SPCS3, ZFP37, ACVR2A, UBE2V2, ADGRV1, CHPT1, SUPT4H1, NIPSNAP1, DHRS2, NFIX, MSL3, ZNF567, HPGDS, FXR2, IAH1, NAP1L2, RTL8A, SLC27A4, INSYN2A, SDC3, RAB31, KCTD11, NOD1, CD99L2, STK40, EDA2R, AASS, EFNA4, NCAM1, RAB5C, BMPR1B, MGAT4A, SOS1, EFHD1, PTPRU, AMOTL2, OSGEP, FZD6, OPN3, TMEM102, TFAP2B, NUDT6, TEAD2, ZNF385D, RPRD2, PTPRN2, BARD1, PLCB4, LTF, ALDH1A1, CCSAP, MARK1, TCF7L2, ST6GAL1, MRPS23, SIRAL1, GALNT3, ELP5, PLPP1, PRKAR1A, CD24, BBOF1, FAM20B, HTRA1, ELP2, ENPP4, SLC1A2, EIF4A3, KIAA0753, KCNK13, PTGER3, ASF1B, ZDHHC2, DIO1, BACE2, KLK4, BNIP3L, MRPL49, SCPEP1, SDCCAG8, MAN2A1, SLC39A6, USP32, ZNF423, VEZF1, F7, CDH1, GPHN, TP53BP2, RIT1, YEATS2, H2AJ, TUSC3, GALNT7, PIR, MCPH1, GFOD1, IRS2, SRPX2, PPP1R1B, GRAMD2A, ACAP3, TMEM107, HOXC13, PABPC3, HSPD1, SWT1, BSDC1, DUSP8, NPAS2, MDM2, HOXC10, PDF, CCNG1, DDIT4, ARNT, APOLD1, RNF217, REEP5, ARHGEF10, ASIC1, HHEX, VPS35L, HMGB3, SELENOS, NHERF1, PSMB6, CACNB2, POLR2C, LRRC8A, PTPRG, RB1, PVRIG, NCOR1, FERRY3, CMBL, TPSAB1, MS4A14, BRD10, MEF2D, CHSY3, MAD2L1, G6PD, EHF, SLC25A37, ATXN7L1, SEMA6A, VANGL2, POLD3, PLBD1, KCNMB3, MSI1, ZNF395, CEACAM6, CFAP251, CXCL16, AMZ2, ENTREP3, ZBTB5, EFEMP1, ZNF528, SFRP2, MED31, SKAP1, COL4A5, SEC11C, RELL2, TULP3, HSD17B1, SEC62, CWC22, PLPP5, B3GALNT1, CREB1, RADIL, PPP1R3B, MRPS28, GOLM2, ADK, PPP1R10, PSTPIP2, ZFR, LIN7A, ZNF774, GRAP2, NEK6, MOSPD2, DIRAS3, TERF2IP, MTHFD1, FOXA1, TAF1A, ZC3H11A, YIF1B, RAMP1, ARV1, DCP1A, ATP6V0D1, KICS2, GNG7, TM2D2, GATAD2B, ZFAND1, TLK2, SPDEF, YRDC, DCST2, SPART, CYP2E1, SPRYD3, MAPK8IP1, POGZ, UBE2Q1, FAM161A, IGSF21, COQ9, XPR1, GATA6, PGAP6, SEPHS2, COX20, CRKL, KATNB1, RUSC1, CHST10, EEF1A2, MAP9, ENSA, MR1, CDCA2, CLPTM1, VPS25, SLC25A38, ORC6, CORO1C, DEGS1, RELL1, ZSWIM5, MRPL27, MLX, SMS, HGF, HSPB1, LRRN1, PCBD2, WDR82, STIP1, AEBP2, INTS9, APRT, NFIB, NKIRAS2, CYBRD1, COQ2, ICA1L, OSGEPL1, ENTPD4, F2RL1, ENPP5, ERI1, ELK4, SP3, CMTM7, CCT2, MRPL15, NOSTRIN, MBOAT7, FSD1L, GSS, GORAB, PPFIBP2, PFDN5, MLLT3, FAHD2B, CPLANE1, GALNT2, ATP6AP1, HOXC11, ISY1, PTGER4, ALDOA, MS4A2, ZNF391, PDE9A, MICAL3, CACNG4, SAMD11, TPSB2, OSR2

Column: pnas.1714877115.sd01.xlsx-F_ESR1_normalized-alteredGene
Caption: dataset (Bonferroni-corrected P < 0.05, Welch’s t test; Fig. 1A and Fig. S1A and **Dataset S1A**)
Genes (35): KRAS, CDK12, TP53, ATN1, CDKN1B, MED23, RB1, KMT2C, NCOR1, PTPN22, PTEN, ZFP36L1, ERBB2, PTPRD, MYB, KCNB2, PIK3CA, SF3B1, CDH1, AKT1, DGKG, GATA3, USH2A, MYC, RUNX1, CBFB, TBL1XR1, MAP3K1, FOXA1, MAP2K4, SRPRA, BRCA1, CTCF, CDKN2A, TPRX1
